Gene lists read by software from the paper's tables and supplementary files (Rummagene). Names were converted to human gene symbols, whatever the organism studied; row order is not kept.

Genes (14): IL4 CXCL12 IL18 IL17A CCL5 IL10 CXCL10 CX3CL1 TNF IL6 XCL1 IL2 CCL3 IFNA1
Column: fimmu-16-1628543.nxml-Table_1-Classify

Genes (7): IL17A IL10 IL2 IL18 IL6 IL4 IL1B
Column: fimmu-16-1628543.nxml-Table_2-Cytokines

Genes (7): CCL2 CX3CL1 CXCL8 CCL5 CXCL10 CCL3 CXCL12
Column: fimmu-16-1628543.nxml-Table_5-Cytokines

Paper: PMC12687861
